Paper: PMC9456110
Source: Rummagene, which extracts columns of genes from supplementary tables. Genes are given as human symbols even where the study used another organism, and not in the table's order.

Column: ijms-23-09615.nxml--AQP
Caption: mammalian AQPs’ interactome is highly complex and new interaction partners are continuously being discovered. **Table 1**  AQP interacting partnersAQP0ezrinBFSP1 (filensin)BFSP2 (CP49)connexinsAKAP2crystallinsAQP1FAKß-cateninAPPAQP2Hsc70Hsp70ClathrinAP2DynaminSipa1l114-3-3 θ/ζNEDD4NEDFIP 1/2USP4LIP5SNX27TRPV4SK3Caveolin-1MALSpa1AKAP220Annexin IIactinTM5bAQP5AQP3PDL2Perilipin-1AQP4CaMDGCKir4.1TRPM4SUR1CFTRGLT1MORNa,K-ATPasemGluR5µAP 2/3NKCC1Mucin 5ACAE2AQP6AQP7AQP8AQP9NHERF1MCTsAQP10AQP11AQP12
Genes (35): AQP10, AQP9, USP4, MIP, AQP6, NHERF1, SNX27, AQP4, APP, AQP8, KCNN3, AKAP11, EZR, NEDD4, OPRM1, VTA1, PTK2, MAL, AQP5, AQP3, AQP11, TRPV4, AQP12A, CFTR, CALM3, AQP7, AQP1, TRPM4, ABCC8, SLC12A2, AQP2, SLC1A2, GTF3A, PDCD1LG2, PALM2AKAP2
